Gene lists read by software from the paper's tables and supplementary files (Rummagene). Names were converted to human gene symbols, whatever the organism studied; row order is not kept.

Genes (30): BMP7 CENPQ PMF1-BGLAP TAP1 F11 LRCH1 TSPOAP1 ICA1L APOE SH3PXD2A PDE3A SFRP1 FGA EIF3H PES1 ZFHX3 PDE8A ARMS2 NLRP1 COPZ1 ELL LRAT ABO OXTR MMP3 PRDM16 ABCB1 GRK5 TRAPPC8 PDZD2
Column: 40120_2023_Article_500.nxml--Gene
Caption: An overall analysis found 25 SNPs associated with IS both significantly and independently (Table **1**)  Characteristics of included SNPs associated with exposuresRP11-482M8.1GRK5KTN1-AS1LINC02172RP11-132E11.2RNU7-159PCTC-441N14.4PRDM16CENPQTSPOAP1PMF1-BGLAPZFHX3TAP1F11BMP7COPZ1FGALINC00924PDE8AARMS2PDE3ANLRP1ZYXP1RP11-157J24.2LRCH1MMP3LINC01492ELLTRAPPC8OXTRAC116606.1EIF3HPES1SFRP1ICA1LSH3PXD2APDZD2LINC00588CRIP1P2ABOLRATABCB1APOE

Genes (9): ABCB1 ABO PES1 SH3PXD2A PDZD2 SFRP1 LRAT APOE ICA1L
Column: 40120_2023_Article_500.pdf-4-Unnamed_1

Paper: PMC10310681
